Paper: PMC7989210 (part 1 of 3)
Source: Rummagene, which extracts columns of genes from supplementary tables. Genes are given as human symbols even where the study used another organism, and not in the table's order.

Column: 13148_2021_1043_MOESM14_ESM.xlsx-Supplementary_Table_6A-Overlapping_genes_between_DESeq2_and_O2PLS_analysis
Caption: and obtained 618 up-regulated genes and 308 down-regulated genes (Fig. 1g and Additional file **14**)  Additional file 14: Table S6 (A) The overlapping genes between differentially expressed genes using DESeq2 and the top 2,000 genes that discriminate HCM from control hearts using O2PLS. (B) Enriched GO terms and pathways by the overlapping genes. (C) Enriched GO terms and pathways by a subset of the overlapping genes, which showed the same changing direction at their protein levels in HCM hearts when compared with controls
Genes (799): TMEM178B ZNF852 FRS3 SCN2B SOX15 ZNF541 C1R CADPS2 TNNI3 ARHGAP33 EXPH5 PHLDB3 XG F2R P2RY13 SLC30A2 TPD52L1 GPD1L DNTTIP1 ATP1A4 ISCU PHLDA1 HMOX1 BRINP1 MYOZ3 ITGAE DEPP1 CXCL9 EXOG NT5C2 ISG15 REPS2 IL6 SKA2 COL22A1 KLHDC8B DDAH1 MORN4 GADD45B SLCO2A1 FAAH KCNJ4 RASL11B UCHL1 TTLL7 JAK2 MCTP2 B3GALT2 GABRE HMGCS2 P3H3 SLC38A3 TTC39A MAP2K5 PDGFRA TNNT1 AK5 SERINC5 H2AC6 GPD1 ACTN2 TSPAN9 MFAP4 RGS11 DERL3 RHOBTB1 HTRA1 SAMD4A UBB WTIP CRISPLD1 GPSM2 RAP1GAP SPATA4 SLC16A9 ASB18 CLU UNC80 FKBP11 VSTM2L AKR1C1 AMD1 KCNJ8 P3H2 NUDT14 SNAI3 IFNLR1 PPP1R15A PCDH15 NCEH1 EFHC2 TRAPPC6A TCF24 KIF13A CERS4 COPZ2 PACS1 PDE11A TMEM163 LRRTM4 ACACB CRYM B3GNT9 B3GNT5 HSD17B14 CLGN DLK1 SMIM8 HJV LRTM3 CAMSAP3 DNPH1 MYLK3 CHRDL2 SLC9D1 DISP1 GTF2H2 LEF1 SMIM19 WWC1 STEAP4 SMOC2 ADAM19 FAM133A GRIA3 CLIC6 DIO2 CNKSR1 H2AC25 IRX2 THY1 ARL16 WIPF3 VSIG4 PPDPF ETV4 CDS1 TPPP NSG1 LETMD1 IL6R GNMT CCL11 LCN6 CYTL1 SORBS2 ZDHHC23 MARCO MEAF6 NXPH4 VIT CORIN P2RX1 PDE4B COX14 ERBB3 PSMG4 NRIP3 TMEM231 SELE THBS4 DOK5 ABCC8 PRIMA1 TNFRSF4 CLIP3 RALGPS2 DMAC1 MCAM CLBA1 ITPKA ADGRL3 ADGRD1 TMEM143 PLCE1 C12orf57 VXN LRRC8E RELN KCNMB4 RGS6 PLA1A P2RX6 RAD9A GABRB3 DCLK2 PER3 C5orf46 DNAH3 CHCHD5 NOCT GPR173 RLN2 HSPB6 FCN3 LBH PTRHD1 PFDN4 SLC24A4 GNB3 P2RY2 ADHFE1 SYTL5 C1orf198 ZNF844 POLR1E SLC19A3 NUDT4B KIAA1755 ANGPTL4 FGF10 DYRK4 TNFRSF10D APOB GPNMB VEGFD SMIM30 SPACA9 ACTA1 HAVCR2 ITGB8 MGST1 ASPN PTPRR IL10RA SYNPO2L ATP1B4 MFAP2 GPRC5A CDHR1 EXTL1 UQCRQ HMGB2 RALYL ZNF610 COX7A2 SH3RF3 LTBP2 TRIM25 CLEC1A AEBP1 APIP FAM124A ZBTB47 SLC25A5 AMPH SERTM1 TMX4 INPP5F HSPA2 B9D1 G0S2 NGFR CHADL CA14 EFHD1 MYZAP ARHGAP24 ADH1B KLHL32 ALDH3B1 PTPRU SLC15A2 C11orf96 CDC50B PRR16 CREG2 SLC1A7 PELP1 CHDH HMGCL CCDC74A LCA5L S100A13 FASN ABHD11 ADAM11 PKIG PDE4D LPCAT4 KIF1A DDT TGFBR3 ATP2A2 BBS4 IL20RA TUBA3D PRRT3 AZGP1 RHAG PPP2R2B PLD4 COL16A1 CIART BCAS4 NECTIN1 LCN12 GRB7 SPOCK1 PLAAT1 SH3D19 CYP2J2 FGFR4 GLRX MARVELD2 DIPK1C MRPL40 TDRD9 RNASE2 MTCL1 OMD CFAP251 KCNMB1 BGN TMEM42 PHACTR3 SNX22 LSAMP CTSG C16orf89 TGFB3 DHRS3 UQCC5 S100A6 MED30 LEFTY2 PLEKHA4 PHF19 CDPF1 TSPAN32 ACE2 HK3 ALKAL2 SETD9 H2BC21 TCEA2 ADAM18 RAB20 SLC5A1 SCUBE2 IER5 FAM177A1 SCG5 CDCP1 PTGS1 PRLR BOLA3 CHST7 RAB26 FRMD3 SNAPC5 SRRM4 GDF6 CYP11A1 LMOD2 FCER1A LILRA6 FADS2 LRP2BP TUBA3E ARRDC2 SNAPIN MNS1 HSD17B8 URB1 ATP6V1G2 CD109 RACGAP1 CDCA2 MKRN2OS CNTN3 ACOT4 ASIP GABBR2 SLITRK4 AIF1L JMJD4 RHCG HCN4 FHIP1A ZNF853 CTF1 LPCAT3 MED12L F5 ZNF365 LUM SH2D2A IDI2 SYNE3 GTF2H5 KCNC4 MASP1 F2RL2 MTLN LDHA CFAP263 BMP8A PCBD1 SEMA5B IFT43 TBC1D7 SPTLC3 MAP3K7CL BLM MAFK VGLL3 PFDN1 GCOM1 ADAMTS5 MLLT11 LYPLAL1 TSTD3P SLC26A4 C3 UCMA SDK1 GRK5 CDC26 ZDHHC14 LASP1NB PDE4A FBXL12 STEAP2 NACA PEX7 IFI6 KCNN2 CHLSN RAB24 LRRC49 TGFA GRID1 CAPN3 R3HDM2 IL17RB GRB14 ABCB1 VGLL2 FCGR3A COMMD6 SLC44A5 HEPACAM IL17D DLK2 MYH6 SH3KBP1 TRPC4 NALCN MRPL46 DELE1 TMEM74 PROM1 SOCS3 GATM ZRSR2 CHD5 COL9A1 F13A1 PCDHGA6 ORMDL3 TMEM140 ZNF57 C1orf54 PLEKHH1 C1orf105 VAT1L CCDC134 BMERB1 CHGB TMEM126B NUDT4 GPR27 COA5 BIRC3 IL31RA SULT1A1 DACT3 SMARCD3 KIF22 DHRS7C NDP NUP188 NPTX2 RARRES1 GALNT18 ACYP2 RPS10 GDF15 NOPCHAP1 SLC46A1 CA3 OSBPL3 CARNS1 FOSB C6 FIBIN EDA MAP2 CYS1 SMTNL2 TMEM132B LYRM9 TRIP13 MYL7 DBP GRIK2 CPLX1 OPN3 GADD45G PKHD1L1 ADAMTS15 COX7B SEZ6L ARSI MRPL57 CCDC85A SPMIP6 FAIM2 FGF7 MYOZ1 TMC6 CPT1A AQP9 PPFIA4 CSPG5 SGCD RND3 ATP5ME MTURN MYL2 LRRC7 VPS13D TBX20 GTF2IRD2 AQP10 SPATA20 ETNPPL LYPD1 RUNX2 PLIN5 GRIN3A CCDC28A CADM3 AQP4 WIPI1 C11orf71 APOE TSPEAR TSC22D3 TTC9 MBNL3 MAB21L1 MSTN ERICH2 FXYD3 HEY2 ELANE AP3M2 HOOK1 SHE GRM1 BORCS8 TPM3 TBCA RERGL C4orf36 FRK PEX11G ARID5A DMRTA1 FAM228B ELF3 AOX1 HBB RIN3 COX7A2L PTGS2 SLC25A34 C10orf71 LSM3 ZNF277 RIPOR2 MYL5 DOK7 ST8SIA2 IL33R TRAPPC2L MBP SHLD1 CXCL1 LYVE1 DDR1 ATP5IF1 PLA2G2A ST6GALNAC4 EDA2R BCL2 ARRDC3 ODAD2 SSTR5 SORCS1 CCND1 SLC27A6 CUX2 GADD45A SHB GRIN2A ADAMTS7 SERPINE2 ADA2 MAEL CHL1 RAB33A NDUFA11 PLXDC1 TM7SF2 B4GALNT1 STK26 C2CD4C RNF122 CAMK2B GATA5 NES YPEL1 SAMD12 DUSP15 HMOX2 BMAL1 TNFAIP8 NPR3 CCN2 AGBL5 C1QTNF3 DMC1 NR4A3 ATAT1 LONRF3 CCL2 TRIM41 PDK4 MGST3 PCNX4 SEL1L2 QPCT PER2 LRRN3 RTN4RL1 CFD SNCA RORB TANGO2 FMOD ITGBL1 CHCHD6 C14orf132 PCNT SLCO4A1 PI16 SFRP4 TXNL4B XPA FOXS1 MAP4 MYL12A DNAAF3 TIGD1 CBLN1 SLC9A7 FGF12 ADCYAP1R1 GPA33 CTHRC1 ODC1 NAP1L3 GCHFR DDAH2 RABGGTB PLP1 UNC13D CENPA PENK FRZB HBA2 TOGARAM2 ENPP2 TMT1B SOCS2 SGPP2 CPNE4 SCN1A NKG7 EREG DYRK1B ESM1 ZSCAN18 SGCG SMIM29 FSCN1 GALNT15 NPPA IGSF1 PHACTR1 PYROXD2 KCNIP2 STRIT1 MYBL1 MICA HBA1 LRRC1 STXBP6 FARP1 ORC5 RAB11FIP3 IRX1 ARHGAP1 BMP7 ITPRIP KCNK3 CRPPA TMEM63C TMBIM4 SYF2 SYT13 PLEKHB1 IRX6 CST2 GPR180 FAM167B RETSAT AASS FAM222A BMP5 SDSL SLC16A10 STEAP3 SDHAF4 KATNIP S1PR3 TRNP1 ADCY1 CPNE5 PTDSS1 CCDC197 SLC25A45 CRACD UQCC2 MDK HAAO ADAMTSL5 ADAP1 LOC400499 FHL2 RGS9BP CNTNAP3 RENBP GAB2 TYRP1 ADAMTS4 CYSRT1 AFMID TC2N LSP1 U2AF1L4 PTPN21 RRAS MDFIC BRSK1 MPC1 DUSP26 ARMS2 GFPT2 ITGA10 LAYN TFRC SIGLEC9 C4orf54 HMGN2 TGFB2 MAP3K8 EXT1 GRIK3 IL1RN CLEC2B KLHDC9 SERPINA5 PCDH20 NPIPB2 C7 SHISA2 LTBP1 OGDHL STMN1 PPIL3 AZIN1 RHNO1 KRT19 PIK3IP1 SAA1

Column: 13148_2021_1043_MOESM11_ESM.xlsx-Supplementary_Table_3A-Gene_ID
Caption: genes in HCM hearts compared to controls (Padj < 0.05, Fig. 1c, Additional file **11**)  Additional file 11: Table S3 (A) Differentially expressed genes between HCM and control hearts from the RNA-seq data. (B) Enriched GO terms and pathways by up-regulated genes in HCM versus control hearts. (C) Enriched GO terms and pathways by down-regulated genes in HCM versus control hearts
Genes (1873): OPN5 P3H2 AP1G1 CDC40 GATD1 TUBA4A ADAMTS4 LAYN EREG LPAR3 CCDC197 KCNN2 LMOD2 KCTD20 MEI4 PSAP C19orf25 FAM167B MRPS18B SELE HSF1 RAB30 PLCL1 DCAF8 ZNF260 IL1RN TASOR2 RIPK1 SSTR5 PLEKHA4 ADAM9 EDA HCN4 TKFC FBXL4 RASL11B XPOT LRTM3 SPX PACS1 SLC5A1 AIF1L ZNF652 SGK1 NTRK1 ZNF71 BBLN PDP1 MBTPS2 SIAH2 GRB14 NDUFA2 IDH1 MTCL1 STARD7 REPS2 OMD ZBED6 CDC50A LIFR TCF19 KCND3 EXOG MRPL40 WIPI1 IDI2 PLIN4 HECTD1 EPHB4 RPS3 DNAJC3 ATF6 RAB33A SNX8 ASPN ARHGAP33 C11orf71 CTF1 RRAGC SHF ITGBL1 PRR16 OLFM4 TRIM37 NAPEPLD MAEL TAPT1 PHKA2 CCND1 ITGB8 TRPM4 DIO2 NME1 MSI2 GZF1 RAP1GAP2 MICA NUP205 DUSP15 DLD ISCU PHACTR1 SPTLC1 NT5C2 ARMS2 ANKRD52 GRID1 H2BC21 UQCRQ IVD H2AC6 CCDC134 SPOCK1 LYPD1 ADGRL3 KCNJ8 NR2C2 EEF2K GRK5 C1QTNF1 SYNE3 APOE TSFM PSENEN LILRB5 TSTD2 SLC16A5 FRZB ATP1B1 NAA50 KITLG CRKL BOD1 CXADR TMEM63C SIGLEC9 NBAS PFN1 RAB11FIP3 TMEM178B TCF20 IL1R1 ICAM1 TFPI2 RCN1 CPLX1 GLRX3 BIRC2 SIPA1L2 ARL5B HK3 BPI NCBP1 EPG5 SLC25A6 RLN2 COL28A1 GALNT18 KCNA7 SLC1A1 MTMR9 RUNX2 KLC1 ACE2 SUPT5H TES AFMID AP2S1 KIF13A KDM7A CHRNA4 LYAR HPS1 EFL1 PAIP2B CYB5R1 P4HA2 FSTL1 GAB2 LGALS4 FOXS1 B4GALT1 HADHB COL9A1 SNCA HTRA1 BLM PGM2L1 TOGARAM2 VGLL3 NCEH1 PHLDB3 LINC02798 AMZ2 CSPG5 FER DENND4C MCAM STK26 ARFGEF2 NR1H3 RGS6 P2RY2 SLC1A7 HSD17B14 CFI RNF157 POPDC1 ADAMTS5 SLC36A4 CLU SMTNL2 MARVELD2 ELF3 DDX3X TTYH2 ZNF45 ZNF518A RPUSD4 H4C8 NGFR MRPL46 CERS4 BORCS8 PEG10 ERG CLOCK DMXL2 MAPK1 TMOD2 FCGR3A MYH6 NPTX2 IFITM2 TMEM140 NACAD ANP32B HJV CCDC28A CYP2J2 MPPE1 RAD9A PCDHGA11 AGTRAP RAB26 ICA1 SFRP4 TPM3 LRMDA PFDN1 ATL2 LRATD2 UBB MYOZ3 DNAJB2 RAB27A DMC1 BCL2 FARP1 FAM219B CENPA FZD5 TMEM134 PTDSS1 OSCP1 RERGL ADAMTS9 DHRS3 TRIM38 LRP3 NDUFAF3 SERPINA5 TSPYL4 SMARCD3 FMNL2 SQSTM1 ZNF770 ATF6B CHST7 TSC22D3 KLF10 PRKAB1 IMPA2 MAP3K7CL EXPH5 GRAMD2B PHLDA1 SHLD1 DCLK2 FAM228B G3BP1 C2CD2 FCN3 SMIM8 TMX4 TMEM26 RTN4RL1 GTF2B ATP5MJ ARID5A COX5B MGST1 NPM1 PLA1A HEY2 MCTP1 PDE4D SLC25A34 RAB6B FLT1 FERMT2 PDE7B LBH CHFR COQ8A ASB18 RNF24 PPP2R2B SLU7 ASB15 ZSCAN18 SYNGR2 TRAPPC4 PRKAR2A PYCR2 RNF111 TMEM245 VSIG4 HNRNPA2B1 URB1 RAD23A ZNF414 CLBA1 CFD MCTP2 PENK SLC27A6 SORCS1 SLC38A4 PDK4 ADAM19 IAH1 MDFIC CIPC ZNF562 ACACB CLGN ZNF415 YTHDC2 MFAP4 CA3 NECAB3 ACOT2 DMXL1 EHF SERINC5 SEL1L ANPEP DHRS7C OPN3 PPP4C FAAH INTS6 PCBD1 LSM3 KRT19 SLFN5 GALNT15 ZMPSTE24 PTRHD1 NFYA PDE4A RGS11 INPP4A LPP ZCCHC2 WWC1 TENT5C PIK3IP1 HAAO MGST3 SSH2 UBXN7 HECA AOX1 MED13 SKAP2 TANGO2 CYTL1 PPP1R3D ACTA1 AMPH PEX16 CALCOCO2 MYL6B PHF1 UNC80 THOC2 PCCB SLC25A45 NSFL1C MGAT5 SLC27A4 AEN CAB39L NCOA1 KBTBD2 C5orf46 PHF19 WDR7 SOAT1 LONRF3 CHD5 PELP1 PPP1CC ABHD11 GCHFR PLAU TRAPPC2L SPTY2D1 TNFRSF1A ABCC9 ODAD2 KCNJ2 TRAK2 FXYD3 TMEM163 FAU ELOB AEBP1 PTGR3 AP2M1 PLOD2 RHOBTB1 GPR27 GYS1 MASP1 TGFB3 WNK1 SRPK1 RIN3 MPPED2 VSIR ALPK2 LYPLAL1 NBEAL1 FASTK GPR155 LCLAT1 ANKRD13A PTPN21 SHPRH PDPK1 RAB24 RIC1 GCSAML SEZ6L SLC26A2 RAB20 RAD9B CLIC1 NHLRC2 CDC26 KLHL3 GNG5 BMERB1 NBEAL2 PTH1R ABCA6 CHRDL2 COX7A1 ADAP2 IFNLR1 CD36 POFUT4 TNFAIP2 C1orf105 PI4K2A PLA2G2A ZNF318 CD38 MSC DNTTIP1 SMIM29 AQP9 VIPAS39 ATP6V1A TAF10 TUFM NT5M PFDN4 MTLN SGPP2 NOL3 TNFRSF10D C1orf115 RABGGTB C11orf96 WTIP KIF22 SH3RF3 OLFM1 COBLL1 ATP11C RDX STEAP2 GABRB3 CDPF1 NUP188 PLD6 TPD52L1 FAIM2 PCDHB14 FGF12 GPD1 SLC24A4 KCNK3 UBE3C TRPM7 SRRM4 NAP1L1 CDON PCDHGA6 NPAT SDCBP SCARB2 LSAMP RD3L PRRG1 ADH1C NUDT4 C1QTNF3 C16orf89 EDEM3 AGPAT3 MAP3K3 NFKBIZ ATAD1 PRKCD LRRC8E PPIP5K1 NARS1 DRG2 CDKL5 SHMT1 PAFAH1B1 ARHGAP24 CUX2 RPS12 CPD TOMM7 ARHGAP26 SLC25A5 WDFY2 SNX22 RPL5 SCN1A GRK6 TFPT NALCN CMTM4 ZNF33A BMP7 SH3D19 PRXL2A HOMER3 APIP ZCRB1 SNRNP48 P3H3 MRPL57 PAK2 CLCN4 ICE1 FAM78A MYO9A DISP1 DPM1 MIF4GD SDF2L1 OARD1 VEGFD NUP50 SDSL SCO1 IL6ST SLITRK4 TSPEAR CREG2 PLTP RNF122 ARHGEF3 LRRC32 CRPPA PPDPF PDE3A ABCA8 PLEK PLAAT1 NXPE3 TYRP1 LOC124900286 PREX1 GPD1L MIEF1 PCNT TNFRSF10B EFHD1 HIVEP3 XG BMPR1B MTX3 KATNIP DELE1 UQCC2 AKR7A2 STEAP4 TOMM22 CCDC25 SPTLC3 S100A13 IRF6 QPCT ACTMAP GHITM SH3KBP1 RETSAT PTGS1 APOB SLC7A1 BLTP3A KCNMB4 NUDT4B SGCD PRAF2 TUBA3D C7 ADAMTSL5 NDUFA10 GATD3 PDGFRL SHB PPM1H DYRK1B NDC1 CALHM5 RHOJ PDCL3 HSPB8 TRNP1 CCL2 PLPP3 CHADL ITGA2 ITGA10 MFAP2 PLXDC1 FBXL12 B3GNT9 LRRC8B UCMA CXCL12 RALA USP31 EFHC2 LNP1 CREB1 PPCS SEC31A SMARCE1 TXNL4B LASP1NB TP53INP2 TZMP1 ATOSB CLIP3 ARHGAP31 LEFTY2 OPA3 GPA33 ACTR2 FRS3 CHLSN NPTN PRXL2C OSBPL3 MED30 SLC30A4 DACT3 TRPT1 ERO1B SORBS2 MFSD1 CDHR1 SLC39A14 ZNF608 PRKACA CADPS2 SEL1L2 SYNDIG1 CA14 UNC119B SDE2 A2M PARVB ACSS3 GLYR1 PIK3R3 CRYBG1 SAMD12 BRI3BP C6orf89 ATP6V1G2 LRP4 COL22A1 NECTIN3 ZBTB21 SHISA2 ZNF518B ITPKA TGFB2 B4GALNT1 PPP1R12B CHDH LRRN3 PCDH9 BRINP1 JAGN1 KCTD12 NFAT5 CHL1 FSCN1 GPR173 CHCHD6 TRPC4 MYL7 KBTBD13 ST8SIA2 WIPF3 STRBP LARP1B NSG1 RAVER2 CXCL1 ARK2N COX7A2L RARRES1 GNMT GRM1 TIGD1 ADH1B SPAG16 SLC12A6 PABPC1 ZNF41 NDUFB1 KLHDC10 EDN3 APOOL CYSRT1 STXBP6 ATP1B4 PCDH15 GNG12 PNKD IL17D JAK2 ZNF610 ZNF250 RPS18 COL16A1 P2RX1 ARHGAP29 ALG11 IGSF1 NOPCHAP1 SLC29A1 ELF2 GLA HSPA2 CPNE5 COPZ2 SLC12A2 IFI6 NUFIP2 NACA HSPA12A APOBEC2 ADRB1 EYA3 AR ADGRF5 PSD3 LSP1 PLCL2 ZNF24 ACYP2 FAM217B BARD1 TLR4 ATP1A4 BRSK1 PDE11A GRB7 BORCS7 PLP2 ETV4 DCUN1D3 AGBL5 NUDT7 MOAP1 NEURL2 ZBED1 OSGIN2 IREB2 DNAJC30 MARK4 DLGAP4 KCNC4 PHACTR2 LNPEP CACHD1 OCRL GALK2 CEBPZOS VGLL2 ZNF277 RACGAP1 MTDH ACSL3 POLL TMBIM4 NRIP3 PSMB2 ZNF57 DVL3 FMOD CES2 GRIK3 CADM3 ARRDC3 TBX20 HGD AKAP9 DNAJC10 SLFN11 TRIM41 SPPL2A SLC44A5 AASDH LENG1 FHL2 HBA2 C14orf132 SELENOI BOLA1 C14orf119 CEP112 TMEM65 CLNS1A COX6C CPNE4 EFNB2 H2AC25 CDC42BPA LIN7C CEACAM1 ODC1 OTUD4 SPNS2 NDP MIER3 PCM1 GPNMB RPS10 IL6 MSTN PLEKHA1 LUZP1 RPS27A AGAP1 ITPRIP CD163 ADAMTS12 SETD9 KIAA1191 LYVE1 NKIRAS2 DAPK3 UTP14C GDF6 PRIMA1 FER1L6 GALC CEP85L ENPEP SH2B3 DDAH1 ESM1 HAS2 RAB14 TTPAL THBS4 GCOM1 SLC30A2 TGFBR3 KIF1A ATP5MG F2R MFAP3 DNAJC16 EXT1 TMEM126B ALKAL2 PDGFRB CDC50B STEAP3 DTD1 SNAPIN LCP1 CTXN1 NEK6 GABARAPL2 IRX6 SPARCL1 EDEM1 CHAMP1 TRAM2 FRYL RBM3 UBN1 LRRC58 TCF24 ADAMTS15 RALGAPB BTBD3 BCAS4 AKR1C1 TDRD9 FCER1A TRMT2B UGGT1 YPEL1 RALYL DUSP5 FIBIN TJAP1 KDR CCDC85A SPATA4 CCDC59 R3HDM2 GPR157 ATP5PO TSACC ATP1A1 RIC8B SCN8A TCN2 PTER CAMSAP3 NEGR1 LDHA NDUFA9 SKIDA1 ZNF844 AZIN1 CRYM LIN7B DRAM1 ZNF347 USP11 ZNF460 LCN6 INPP1 MTMR10 COL5A3 C1orf56 URB2 CAMK2B SETSIP TNFAIP8 RAB7A SLC2A3 ADAP1 LCA5L TCEAL4 PPP2R2A DDT TBX18 TMTC2 SPATA13 PAQR9 EBNA1BP2 CYP1A1 TENM3 S100A6 ZNF426 ADCYAP1R1 ARHGAP1 TIMELESS SLC36A2 PER2 SYT13 PPP1R1A GTF2H2 MYL9 BIRC3 BTNL9 GMNC SLC16A1 MINDY2 MTURN TMTC1 PI16 NXPH4 DIRAS1 FGFR4 CFAP68 ZNF329 GFPT2 DDX19B CDK6 C2CD4C ABCB1 HOOK1 HSD17B8 GUCY1A1 KCNIP2 SMIM30 GATM MED12L BMP8A LBR IRS1 ANGPT1 LCN12 ST6GALNAC4 COA5 SULT1A1 KIAA0040 VSTM2L SLC38A1 TRIM25 RNF126 MAP4 BOLA3 USO1 ACVRL1 THBD UCHL1 CORO6 MAP2 FAAP20 RHCG P2RY13 RGS16 RAB12 HOXA3 CNST MEIS1 NDUFA11 IRX1 RNF152 HIC1 ACOT4 PTPRR COX7A2 NR4A2 RIF1 HAPSTR1 KCNJ4 RAP1GAP IMPACT ZFYVE9 MRPL37 MARK3 TOB2 DOK5 CBLN1 HMOX1 MKLN1 STEEP1 DLK1 MYBPC3 U2AF1L4 SEMA4B PTGS2 JMJD4 PPCDC MYZAP QTRT1 RIPOR2 LAPTM4B SLC16A7 ANKRD26 SLC25A24 TMT1B C3 DPH1 FRK CRACD EFNA1 BMP5 IL20RA HSPB6 RPS6KA5 TENT5A SMAD5 CARNS1 DAAM1 SECISBP2L DIPK1A CENPV AK5 TMEM74 NDNF LLPH ZPR1 MET PHACTR3 UBR3 RND3 TGFBR2 SLC15A2 KLHDC9 MLEC HAVCR2 GNS LYRM9 TPO ORC5 EML1 PCBP4 CNTNAP3 SLC4A3 LRRC49 RPS6KA3 B9D1 PHF6 SLC25A23 TFPI DPY19L1 PALLD MYL12A KIF21A DNAAF5 ZFX EMP2 EIF3I SLC9D1 SOCS3 CRISPLD1 NANOS3 DDAH2 SUSD1 ATP5IF1 SON DNAJC4 SMOC2 FBXO44 OXA1L IL31RA C6 GRIA3 IFNAR2 KIAA1755 ETS1 KIAA0232 ADAM18 MIOS CLN8 CBY1 HMGCS1 AMD1 SEPTIN4 MYBL1 IL33R TNFRSF19 CPT1A ASIP CCDC47 ARSI KCNJ12 TNIP1 CYBB MPC1 KLHL31 SLC9A6 HMGB2 GPRC5A ZDHHC9 RDH14 TPPP CABP1 CRYAB BCL3 ENPP1 TRAP1 HNRNPL SLCO2A1 MYL2 RIMKLA SYNPO2L LTBP2 OGDHL GADD45B SBDS CCDC85C MEIS2 CFAP251 CCNJL LMAN1 AP3M2 LAPTM5 FIBP ZC3H11A RHAG NIPA1 DYRK3 TCEA2 NAV1 ZNF365 COX14 POLD3 ENPP4 MEGF9 ESRRG VPS13C ABCC8 ERBB4 DHX15 RGS9BP IER5 ITSN2 TM4SF18 LRRC2 MEAF6 TEAD1 MARCO TMEM87B IL17RD ZBTB47 PCDHGA7 C4orf54 HEXIM1 ZBTB34 VIT AGTPBP1 FRMD8 CNKSR1 SAA1 GTF2IRD2 RASGRF2 VXN SLC29A2 PLEKHB1 DUSP26 SEC23B PCBP2 THY1 PIP5K1B ADAMTS7 POU2AF1 RHNO1 VPS45 MAP2K5 VPS36 PER3 GPRIN3 PPIP5K2 PAK4 ELK4 FURIN S1PR3 TFRC GNB3 PLCE1 DENND11 F2RL2 ANAPC13 FAF2 LILRA6 LRRTM4 UBE2QL1 TRMT9B F13A1 MBOAT1 TMBIM6 GRIN3A GADD45G TRIP11 PEG3 TEAD3 RNF145 LNPK CEBPG TMEM120B NR4A1 KIF1B ZNF776 VPS13D YWHAZ SLC46A1 MKRN2OS RNASE2 MEA1 DNPH1 C4orf36 FGF7 CNOT6L UQCR10 CSNK2A3 GPM6B RXRA HACL1 SLC9A7 CSTB RSU1 UHMK1 DENND4A PPTC7 GLRB HEY1 TRIM5 JMJD6 CHPT1 TM7SF2 SCPEP1 SCG5 ZBTB44 SLCO4A1 DAD1 BMAL1 DMRTA1 RRAS SMYD1 PTPRG LRRC7 HEPACAM NPIPB2 ZNF146 AZGP1 FOSB NPL PLAUR CTSG FOS FKBP11 COXFA4 HIGD2A LTBP1 HBB RAB3GAP2 B3GALT2 ZBTB18 SOX15 RNASET2 STRIT1 AASS PPFIA4 DYRK4 MAPK14 GGA2 PLCXD3 ZFPL1 SPHKAP MALT1 PKIG IL18R1 PTPRU RELN MGAT4B TSEN34 GPSM2 RORB NBEA FAM20B NGLY1 MFN1 TARS2 CITED2 PRPF40B INTS7 ZNF638 G0S2 SPACA9 SPRYD7 MORN4 MKRN2 SLC1A3 DNAH3 AFF4 ISG15 PPP1R15A ENPP2 CDK14 PSMD5 SUCO CCDC74A UBE4A MMS22L SGCG OPHN1 NMRK2 GPT2 DLK2 PTPN4 NCKAP1 GABBR2 PRLR MAFK TRIM2 MTAP IL10RA CACNB2 LGR4 SNRPN MTUS2 TSR2 SMCR8 APOL1 TMED4 HEATR5A SYTL5 GAREM1 TSC22D1 SMIM10L1 TMEM143 NPR3 EBF1 RO60 RASSF4 PEX7 LRP12 AQP10 EGLN1 TNNI3 ADCY1 ZBTB40 RBFA KRAS OSMR MFN2 IL6R SLC16A10 HMGN2 DOK7 TMEM170B WRN SH2D2A MAP2K1 SOCS2 HCK FRMD6 EDNRA CXCR4 UBL7 SAMD4A PSMG4 IGFBP3 PRMT2 CTHRC1 ARL2 DBP GCNT2 MCC CORIN MYL5 UNC13D CHCHD5 CHGB ZNF541 CCL11 ABCA9 C1orf122 CSNK1A1 KIFC2 EPN2 CHN1 C1R SLC31A1 IL13RA1 TSPAN9 ZBED11 MYLK3 NPPA MDK RANBP6 NES VAT1L SGMS2 RALGAPA2 RPL27A SDK1 SYNE2 POLR1E SMYD2 SOCS6 ZDHHC14 PACSIN3 DLC1 SLC22A5 GUCY1A2 NKX3-1 SETX HS6ST1 FADS2 PYGL KCNK2 NUBP2 DERL3 HSD17B4 PIK3C2A RC3H2 TC2N DNAAF3 DCAKD SPMIP6 ETS2 ZBTB43 STXBP5 BEST1 PLXNB1 IFT22 ZFAT KCNE1 FRMD3 NUDT14 CACNA2D3 RPRD1B PYROXD2 ORMDL3 ETFDH ACTN2 TCP11L2 ZNF688 C10orf71 TNNT1 TEK C19orf12 B3GNT5 PRDM15 GPR180 ANKFY1 LETMD1 ST3GAL5 ZDHHC23 ZNF852 S100A10 ADAM11 BBS4 PVR ERBB3 YIPF4 INPP5F MLLT11 ARRDC2 PYGO1 C1orf54 ZC3H12C MFHAS1 NRXN1 WDR37 MACROD1 TMEM184C CPS1 ELANE NR4A3 PLIN5 NCDN YIF1A CPAMD8 CYYR1 HK2 FAM177A1 SHE FGF11 MBP MNS1 NECTIN1 GLRX PDPN GRIK2 TTC39A E2F5 SELENBP1 VPS37B MAP3K8 UQCR11 MSRB2 TRIP13 LUM POR ALDH3B1 IGSF3 TP53BP1 INTS8 FHIP1A DENND5B ALDH4A1 P2RX6 TSPAN32 COX8A GATA5 PIK3CB ARL16 ABCC5 TGFA PLEKHH1 PSMD8 ATP5ME ZNF292 MPZL1 COMMD6 CDCP1 DENND4B LPIN2 FEZ1 DOCK2 TESK2 AQP4 SERTM1 ELF4 SYF2 PDLIM1 PRKCI PTPRK PCDH7 TMEM231 LOC400499 FBXW7 SNAI3 HMOX2 LTK LRRC8D IL17RB CFAP263 CAPN3 CLIC6 RENBP PDE4B ABCA7 FAM222A CD300LG PRDX6 ZRSR2 KAT6B CNTN3 LRRC1 GABRE ABCA5 IRX2 CLEC2B KIF2A PROM1 EDA2R XPA PDCD1 NMNAT3 YAP1 TTLL7 CLCN3 TERF2IP EIF4EBP2 DEPP1 ATP2A2 GADD45A NRIP1 AVL9 PPARGC1B ESYT2 NEK10 SNAPC5 PFKFB3 GRIN2A PLEKHB2 ZDHHC5 LRP2BP BFAR RBPMS TBCA HMGCS2 COQ4 CCN2 ITGAE DMAC1 FASN ZNF264 FAM124A SMIM19 TMC6 ZNF853 SDHAF4 TPM1 ZNF521 CYS1 TM9SF3 RALGPS2 TMEM168 PDHB TENM2 TBC1D5 FGF10 ST8SIA6 GPR4 HADHA SLC26A4 DES AKIRIN2 AP3M1 ARHGAP4 BGN SLC38A5 PCNX1 AFF1 CLEC1A GTF2H5 PPIL3 SPATA20 AREG GDF15 UCP2 SLC16A9 HCN2 ENTPD6 ADGRD1 SLC38A3 LPCAT4 PAFAH2 NCAM2 RNF144A LPCAT3 CDS1 IFT43 PDIA4 S1PR1 AK9 SLC8A1 COX7B TNFRSF4 MRTO4 DOCK11 RPS6 SPART TUBA3E HBA1 ADAMTSL4 DISC1 RPL22L1 PMVK ADHFE1 SOS1 RPL10A TTC9 IL11RA RPS8 VEGFB LMTK1 SERPINE2 RCC1 SLC7A2 ARHGAP5 ANGPTL4 CDCA2 PRRT3 FGD1 POLR2E MMP24OS CST2 EPHX1 PALS2 EXTL1 DIPK1C PFKP TRAPPC6A HERC3 LAPTM4A RIPOR3 STAT3 GALNT16 KCNJ5 C9orf78 MT2A TMEM242 F8 ADA2 MAB21L1 SLC25A25 SCUBE2 ACSL1 KLHL32 SCN2B UQCC5 TMEM42 ASXL3 TMEM132B MYH2 CYP11A1 SAE1 SEMA5B ETNPPL KLHDC8B SAMHD1 MCFD2 C1orf198 FAM120AOS PANK2 ATAT1 SLC19A3 LEF1 SLC35D1 CD109 PCNX4 PKHD1L1 RBFOX1 DPP8 HMGCL CXCL9 FAM133A NCALD MAP3K1 BEX3 C12orf57 KCNMB1 S100A1 GPD2 MYOZ1 NAP1L3 ZDHHC17 TXNDC17 TADA3 TEX2 UBALD2 STAU1 CORO1C SKA2 KLF15 PLD4 MBNL3 NPM3 HEATR5B EPS15 NKG7 CSRNP3 RNF168 BANF1 PLA2G15 SRRD SGCA PEX11G CERS6 NUDT3 ADRB2 HCRTR1 HEATR1 PLP1 C1RL CSGALNACT1 F5 PDGFRA NPRL3 DDR1 FAM199X CIART SLC2A13 FGF1 NIPAL1 STMN1 CCDC159 NOCT RDH10 SEC61A1
